Paper: PMC6891306
Gene lists read by software from the paper's tables and supplementary files (Rummagene). Names were converted to human gene symbols, whatever the organism studied; row order is not kept.

Column: molecules-24-04035.nxml--Associated_Genes
Caption: 29 known motifs involving 23 genes. Some of the alignment results are shown in **Table 2**  Some motifs learnt by CSCRSites are aligned with the known motifs and the associated genesDAZAP1FMR1HNRNPKHNRNPLHNRPLLHuRRNCMPT00112RNCMPT00117RNCMPT00136IGF2BP2IGF2BP3KHDRBS1MATR3PABPC5PABPN1PCBP1PCBP2PTBP1RNCMPT00269RBM46SAMD4ASNRNP70SRSF1SRSF10RNCMPT00089TIA1U2AF2ZC3H14
Genes (22): DAZAP1 FMR1 HNRNPK HNRNPL HNRNPLL IGF2BP2 IGF2BP3 KHDRBS1 MATR3 PABPC5 PABPN1 PCBP1 PCBP2 PTBP1 RBM46 SAMD4A SNRNP70 SRSF1 SRSF10 TIA1 U2AF2 ZC3H14
